Source: Rummagene, which extracts columns of genes from supplementary tables. Genes are given as human symbols even where the study used another organism, and not in the table's order.

Genes (18): RNF182 RNF19A RNF152 RNF26 RNF180 RNFT1 TRIM59 MUL1 BFAR RNF185 RNF186 RNF5 RNF217 CGRRF1 RNF19B RNF170 RNF183 TRIM13
Column: srep30955.nxml--Gene_Name
Caption: matching these criteria, 19 containing C3H2C3 motifs (Table 1) and 18 with C3HC4 motifs (**Table 2**)  Human ubiquitin ligase genes encoding RING-finger and transmembrane domains (C3HC4 type)RNF19ARNF19BRNF5†RNF185†RNF170RNF186‡RNF152‡RNF183RNF182‡TRIM59§TRIM13§BFARRNF180RNFT1RNF26CGRRF1MUL1RNF217

Paper: PMC4971459
